Paper: PMC11103717
Source: Rummagene, which extracts columns of genes from supplementary tables. Genes are given as human symbols even where the study used another organism, and not in the table's order.

Column: br-10-2-67.nxml-Table_2-Protein_biomarkers_of_migrasome
Genes (11): PIGK, RAB35, PIP5K1A, CPQ, ITGB1, NDST1, ITGA5, CD82, CD81, EOGT, SGMS2
